Gene lists read by software from the paper's tables and supplementary files (Rummagene). Names were converted to human gene symbols, whatever the organism studied; row order is not kept.

Genes (1645): DPM2, ACOT13, NPDC1, WRAP53, LONP1, MTERF4, MRPL16, SERAC1, FLAD1, C11orf71, CLTB, TOMM20, PSMB1, ATP5ME, LYRM7, REEP6, OARD1, FKBPL, GEMIN6, FGFBP1, SLC2A4, MAK16, COQ8A, IL20RA, CSK, HES7, SURF2, TYK2, BNIP1, TUBE1, RNF212, NFIX, NLE1, PARD6A, UGT1A6, PTP4A3, KHSRP, ESR1, PDHA1, SYDE2, SAPCD2, MICOS13, OIP5, TXNDC17, BANP, KYAT1, KIF1C, CSTA, CTSC, RNF126, NUDT2, ELP6, SLC19A2, TMEM63B, SH2D3A, TMEM161A, CYP39A1, TXNRD3, RPL7L1, IMPDH1, NDUFS4, AREG, EIF4EBP1, GTSF1, UFSP1, GRIN3A, AFAP1L1, KLRG2, NLN, CCT7, NOP14, RMND1, FDXACB1, METTL2B, SH3D19, COASY, RPS6, MYO1D, MTCH2, CATSPER3, LARS1, MANEAL, SMARCB1, NPAS2, DSCC1, HMMR, ELOVL6, COX10, ZNRF3, NRTN, UQCR11, SPRN, ARRDC1, CCSAP, MRPL11, HSD17B1, CWC27, MPV17, PCDH11X, MRPL34, PUDP, CC2D1A, SIRT5, SF3B5, ATP5MF, CCNO, NSA2, SRSF7, IMPDH2, SLC25A19, CDC42EP1, CTDNEP1, SLC20A2, SRM, TRIM7, EDN1, RPL3, UPF1, RAD23A, SLC26A2, COQ3, CAMK2D, CUTA, SERPINB5, PIAS4, GEMIN4, ZNF32, ZNF783, NELFA, PNPO, RAET1G, GRK6, CCDC124, LDHB, BABAM1, RPSA, HARS2, ADGRL2, MPC1, PAM16, LMNB1, DSG3, LRRC34, ZCCHC7, FAM162A, HSPA9, NOC4L, DCPS, NCLN, RTN4RL1, TBP, DPYS, CNTF, HENMT1, REXO1, RAPGEF6, EFNA3, TICAM1, TBC1D14, FZD6, KRT86, TUFM, NR3C2, PRELID3A, MFSD12, TRAF3IP2, SLIT2, GPANK1, RRP36, PBX2, NF2, VPS25, ADGRA3, MCL1, NME2, SCLY, MEX3A, TRAPPC2L, RHCG, TYW1, AFG1L, ZNF77, USP46, MED16, ZNF844, DDTL, NAA16, DEF6, IL18, EIF2S2, GRAMD2A, PEX7, NME1, SOX15, TBCK, EEF1B2, ATP5PB, KRT5, SACK1B, EIF3L, CD109, NARS2, RPSA2, TNFRSF10A, PPP2R5D, CFAP36, SLC27A5, RAE1, NUP210L, ZNF658, TDRP, KPNA2, CCDC137, NTN1, SYBU, TBCA, KCTD15, C4orf36, FAM53B, RFC4, PPFIBP2, ZNF318, TRIAP1, TMEM205, TFCP2L1, NDUFS6, MRRF, ANKRD13B, RPS2, RIOK1, CIRBP, MPZL3, DHX33, ZNF57, PFDN6, CCNF, CENPE, BCS1L, CA5B, ALDH1A1, ODC1, MRM3, RPL14, HEBP2, TSEN54, MRPL43, MIF, NBEAL2, NIT2, TOB1, PDK2, RPL23, WDR46, THAP3, PAAF1, TBC1D16, KDM1B, ALOXE3, LPAR6, GCLC, ASPHD2, LRRC7, TTLL11, F2RL1, NSMF, WDR83, MARVELD2, KLHL13, MINK1, LRP4, BICRAL, HMBS, GPR19, MSH5, TTLL12, LSM4, DSC3, SACK1D, PTPMT1, CYB5R5, IARS1, SLC7A5, USP2, NUDCD2, CBX2, THAP2, PPAN, UBL5, PNLIPRP3, PGAM5, PRDX2, OXCT1, GADD45GIP1, RTKN, PCMTD2, RILPL1, SLC9B1, ANKRA2, NDUFA11, LARP1, MRPS6, NDUFAF5, ALDH7A1, RPL35A, NOA1, NT5C, ARL15, SPP1, TCP1, TIMM44, GSDMA, MLLT3, GEMIN8, RTN4IP1, PACRGL, GALNT18, PITHD1, CAMKK1, MCCC2, CBY2, ATG4C, DHODH, THOC3, E2F2, FRMD4B, NKD1, FKBP5, ZBTB16, MARS2, EMP1, ZNF101, CERS4, KARS1, DMBT1, KYAT3, GOT1, YTHDC2, PDF, HAUS8, PLD6, FIP1L1, HTRA1, COPS7A, KRT6C, PARVB, SH3RF2, SAMD10, URB1, INTS10, RPE65, SUMF1, TDP2, WRAP73, ACTR3B, ANKS6, RPL10A, KEAP1, MRPS10, SAA4, DENND1A, PDPN, HEXIM2, GMCL1, POP7, MRPL18, COX7C, HAP1, NDUFS8, CACTIN, SAMD13, SYCE2, PPOX, SMARCA4, RFX2, RPLP0, NDUFA7, PKP1, CNKSR3, TFAP4, EIF2D, ERAL1, ABLIM1, CYP1A1, FAM89A, AP1AR, SALL3, GJA1, SRA1, POLR2H, CIMIP2B, ATP6V1E2, PELO, MDFI, TATDN3, MTHFD1L, HOMER1, VARS2, DISP3, ATP5PO, CAB39L, TACO1, ENKD1, ISOC1, INTS13, YIPF2, ITGAE, FAM184B, TAF7, METTL16, SLC33A2, MPP3, MICAL2, HAGHL, RAC3, TAF9, C19orf25, SLC25A10, LIPT1, MTO1, TIMM29, ZFP36L2, SPATA17, ARV1, MRPS26, RANBP3, DIMT1, CCDC86, ADAT2, CHSY3, ENTPD1, POLR2D, CYRIB, R3HCC1, NIF3L1, MCOLN1, DYNC2H1, SRXN1, ELAC2, GSTP1, HSPA4L, COL12A1, JUP, GCSAM, SMIM3, CYB5D1, GPN3, RPL13, GALNT13, SCFD2, TMCC3, NSMCE1, RPS10, BACH2, MEX3D, PTGS1, SMIM20, KLK14, SLC12A7, REV3L, FOXF2, MARK1, S100A8, KRT24, NELFCD, SLC5A6, IER3, LAD1, ECHDC1, RNASEH2A, CYP2U1, PEX5, NPM3, MRPS27, GALNT5, PRPS2, TAS2R5, VPS26B, MID1, PEMT, INSR, MRPL4, DPM3, ZNRD2, GUCY1A1, ACSS3, UQCRH, ADISSP, GRHL3, FBXL16, UBXN2B, TOP3A, TTC12, SLC6A14, KCNG1, HOOK1, MICA, BCAT2, CTNS, LTA4H, BCAT1, PABPC3, ENTR1, RPL8, YRDC, AASS, DDX3Y, MTARC1, SMPDL3A, POP5, RWDD2A, DSCAM, MRPL30, DUS1L, EIF4A1, RIDA, MED26, RPS27A, CDC37, LINGO2, TUBB, LETM1, ANO8, BRI3BP, PHF10, CBR4, DDT, IMP3, RNF5, AKNAD1, NUPR1, CTNNBIP1, CENPA, PDSS2, PLXNB1, LAPTM4B, QTGAL, HADH, UBE2G1, PRDM5, TOMM70, ZNF561, RABEPK, ATAT1, NDUFAB1, SEC22C, XK, IVL, MRPS18C, GSS, THEM4, SLC9A9, MOCS2, RPL34, ZNF598, LYPLA1, PIGV, ATP5MC1, PLEKHJ1, SPC24, ASPSCR1, CBX8, KANK3, CYB5D2, RPA1, SHMT2, SLC25A42, PHTF2, PRR15L, IGFL3, CKS1B, RNF39, HSPD1, SHROOM3, RSAD1, MRPS15, UPP1, SLC5A10, TTC1, SKP2, EPN3, MRPL2, TAF5, NUBP2, KRT17, IL17RE, UIMC1, OXLD1, PDE5A, DCUN1D5, FAM32A, AIMP1, NDUFB7, METTL2A, HSD17B8, RAET1E, RPP21, DOHH, ASNS, BTBD2, POLR3G, TENT5B, CCDC77, TMEM129, HAX1, NOP16, WASF1, FBRSL1, TBPL1, DACT2, KLHL8, PRELID1, PRRT1, PNPLA5, ZCCHC4, PTRH1, RPL17, MRPS7, SLC4A5, ELOF1, PTPRU, RAB38, CDYL, METTL21A, SPRY1, MCEE, RPL15, GMNN, TRMT11, ECE2, RPP40, PEX16, UQCR10, KREMEN1, SERBP1, LDB1, WDR74, PSAPL1, OSR2, IRF6, NR2C2AP, COL2A1, ECSIT, LIMK2, KATNA1, CROCC, GCFC2, DCXR, ARRB2, EEF1E1, UQCC4, PRKX, ACSBG2, SNX24, SLC6A9, ZNF771, UST, YWHAE, PKP2, LNP1, TERT, PRSS12, NR2F6, AQP1, SLC25A3, TEAD4, SMPD2, RPUSD3, TOMM34, SLC18B1, ALX3, KIAA1191, IMPACT, MRPS21, MYC, ATAD3A, EIF4B, ATP13A1, METTL8, RHBDD1, DHRS7B, HMG20B, CTIF, MTERF3, MRPL35, VDAC3, WDCP, EPRS1, GRAMD2B, ZNF382, S100A2, FBXW9, INKA1, SFRP1, RAB3IP, PFDN2, WDR36, GLB1L2, SLC10A6, NDE1, MPV17L2, MIPEP, PDCD2, MRPL24, ATP5F1B, WHR1, CDK7, NAA11, NR0B1, LYAR, GRPEL2, TOP6BL, CISH, ENDOG, HNRNPA3, PIN1, MAST4, RANGRF, POLR2E, TRAPPC4, ESRP1, UCK2, PCCB, CPPED1, THAP4, OLA1, SNAPC2, HDGFL2, CERT1, ATXN7L2, DQX1, MRPL14, LRATD1, SPRY2, RNF125, GFOD1, FBXL15, HOXD8, TIMMDC1, DOT1L, TMEM106C, C6orf47, MED11, DDR1, C17orf75, CHEK2, ATP6V0B, PAK1IP1, SLC2A12, PERP, WARS2, HSD11B2, KLHL18, ABT1, NRIP2, EBAG9, ETF1, MYBBP1A, ARRDC4, STK11, EEF1AKMT3, MRPL38, NDUFB10, NUDT8, MLST8, KHK, RAPGEFL1, MAD2L1, SH2D5, MKKS, POLH, PIK3CB, RPL26, PDXP, GLOD4, NTPCR, ARB2A, ERV3-1, MTRES1, MORN4, TMEM47, SEMA3F, MRPS18B, RAB3A, TRMT44, SDHAF4, CMSS1, TRAIP, ZNF750, PM20D2, NFIA, GABRG2, EXPH5, TRIML2, SLC25A39, RWDD1, CYP27B1, TFB1M, ANKRD50, ZNF391, PUSL1, AGBL5, PLK1, C1QBP, ISM1, MRPL22, ARSJ, DUS2, CDC42SE2, RPL6, IQCB1, RPL18A, LEMD1, SNRPD1, MTNAP1, UTP15, CAD, SCD5, EIF3C, SDAD1, SAA2, IMP4, OXNAD1, GAR1, NT5C3B, UQCRC1, DNPH1, CBR1, CCNB1, MRPS30, HACL2, UNC119B, BZW2, MBLAC2, SESN1, SERPINI1, UQCC6, UBQLN4, ANKRD22, NEU3, NKPD1, ARHGEF4, ENY2, CCNA2, GPT2, MBD2, CASP6, SAT2, ATP5F1D, PFKM, RPS6KA1, NDUFS7, RBFA, TEDC2, YDJC, PTCD1, DCUN1D4, ELP5, CENPH, GLE1, DLK2, HIP1R, ZNF777, PCDHGB7, SIAH2, RPAIN, COPE, SGCZ, SACK1G, TLCD3A, KCNQ5, ATP5MC3, HTRA2, PLA2G12A, SESN2, WDR83OS, SSRP1, C6orf136, RNF145, NUDT16, SH3YL1, IFRD2, SETD4, ENTREP3, ALKBH2, NDC80, DDIAS, TECR, AHCY, SGTA, ADAD2, NDUFAF6, OCLN, NT5M, PPARGC1B, ZMAT3, FASTKD4, EIF3E, PDP2, NUP88, PHB1, FKBP4, PRODH, ABLIM2, DNAJB1, BRIX1, DRG2, TRERF1, NDUFV3, CAMK2B, FZR1, AKR1D1, SLPI, EIPR1, NUP160, CAMKMT, RPUSD4, FARSA, PRPF8, APRT, FOXP2, CDS1, DPCD, PHACTR3, DBF4, SNRPE, PRPF4, RPS6KB2, PEG10, INTS12, PIF1, VGF, SLC25A33, THNSL1, TOMM22, LRRC28, YARS2, PYCR1, THOC5, PRADC1, YJU2B, ACOT7, TIMM22, ANKH, PTK7, KIAA0040, GAB2, RPL35, CASZ1, MATR3, MVB12A, NDUFV1, NFKBIL1, NDUFS3, AOC2, KCNE2, GLUD2, TMEM134, CBY1, TAF11, B3GALNT2, EXOSC9, ADCK2, PET117, DACH1, GIPC1, NTMT1, ARHGAP40, KLK7, EPS15L1, GARNL3, MEGF9, NAA38, PCSK9, MAPK10, HSPA4, ANK3, SLC25A27, BUD31, EVI5L, ZNF706, MTG1, POLR1C, TGM4, THOP1, WDR5, SSBP2, XBP1, DUS4L, MRPS2, LIAS, MCTP1, EIF5A, STX10, FDX2, STOML2, DDIT4, PI3, NDUFV2, PSRC1, KDF1, KCTD1, MRPL37, SLC19A1, KRT16, TCOF1, SLC39A3, NR1D1, SERPINB7, JADE1, MLLT1, PSMG3, SFXN4, ABHD10, PSMB6, PMPCA, AMD1, ATOX1, ABCA12, POLR1D, WDR12, PARS2, ABCE1, SH3GL1, RPS15, EXOSC4, HGH1, TMEM45A, ABHD18, CYC1, TRIR, TCEANC2, SELENOI, PHB2, MND1, RPS24, LRP11, CALML4, NOC2L, FAM181B, KIF2C, DDX49, ANP32B, SLC6A15, LCA5L, BTF3, NFIC, NAGS, GEMIN5, GGCT, STK3, EVA1C, WNT10B, ZNF496, SMAGP, ITPRIPL1, PPA2, PPIL6, BOP1, PINX1, ZNF232, ACSF3, SLC22A23, ALKBH7, RAPGEF5, PMS2, ECI2, VSNL1, CCSER1, MPRIP, DPH5, ORC2, PGAP1, MCUB, RPL27, RGS2, LRRC8E, ADCY9, FGFR4, CCDC25, GLUD1, CTXN1, BYSL, MTX3, DYNC2I2, LRRC45, HIC1, MCC, LSM2, GLUL, KRT1, SOX2, IL12RB2, GPD1L, MTMR4, TRAPPC5, CHERP, PALM2AKAP2, AZGP1, TYSND1, KRT14, KLHDC3, SPRR1B, USP53, EPM2A, NCAM2, ZKSCAN3, GET3, COX4I1, PPIL1, C9orf40, SERINC5, AP3S2, NDUFA2, CRYL1, RABL6, DSP, RPL30, CSKMT, ARSK, SGMS2, LSM10, COA6, PTPN13, DCAF15, MRPL12, MVK, TRMT1, DSG1, KRTDAP, E2F5, PHYHIPL, PRKAR1B, EEF1A1, GFUS, RACK1, MRPL13, RCC1, MACC1, ASAP3, ZBTB9, TSR1, AP1B1, SDHAF3, ZNF692, CUL7, TXNL4A, DUS3L, JPH2, HARS1, RNF144B, ANKRD39, FAM110A, WDR35, ASB13, EME1, COQ4, CCDC51, UNC5CL, NDUFS2, JTB, SAMM50, TMEM81, MCIDAS, STYXL1, ASF1A, GATB, DCAKD, CARM1, FSIP2, HINT1, NOLC1, TOX, KIF9, EIF1AX, F12, C19orf53, CFTR, PIK3R2, KRI1, TOMM5, FH, NPRL2, MYBPHL, TFAP2A, NUDT6, STAC, ART3, CCHCR1, LARP1B, FAAP100, PGLS, FOXRED1, IRX2, PER1, MACROH2A1, TTC13, BAIAP2, METTL23, SAC3D1, ZNF415, AGPAT5, PANK3, FAM241A, PDSS1, KIF22, DEPDC1B, DNAI4, AURKB, ANGPTL6, SIGMAR1, S100A14, MTX1, TSPAN18, ANKRD16, DCUN1D2, SCLT1, PA2G4, AP1S3, AIRIM, BOLA1, CTDSPL, METAP1D, FAM216A, CDC34, DCTPP1, STK32C, NOTCH1, CHCHD4, MTHFD2L, HIGD2A, STRAP, ADSL, BDH2, MOCOS, RASIP1, ITGA10, EXOSC8, ERVMER34-1, RILPL2, MRPL10, OSBPL1A, CHMP7, PMS1, EEF1G, PAXX, INHBE, RBBP9, PFDN1, TPRG1, ALKBH3, RRP1, TNFRSF21, CTU2, MRPL36, TADA1, GRB14, BDH1, HES2, PPP1R14C, KLHL31, KRT6B, ZHX2, MCAT, REEP4, CASTOR1, LPAR2, ZNF502, RPS14, ANKK1, CFAP126, GHR, GTPBP3, KCNV1, RPL9, SENP3, UBE2G2, BUB1B, CCT3, TTI1, TARS2, NAPRT, PNPLA4, TONSL, DBN1, SLC35D1, POLR1E, CLMB, KIAA0753, LYRM4, DYRK4, EIF3H, MPST, SREK1IP1, ARTN, RIOX2, ISCU, MMRN2, CHKB, CLPP, RUVBL1, PCDH18, KCNB1, EEF1AKMT1, SLC30A5, CERS6, RPL36, MRPL58, TRAF3IP3, SKP1, PEX5L, ILF3, GTF2H4, PEBP1, AFG3L2, GUF1, ZNF554, AARSD1, ME2, ATG4D, ARFGAP2, ARRDC5, IL6R, B4GALNT4, TRNP1, ICAM3, RRP1B, ATP5F1C, STAP2, RPL13A, GNA15, PLA2G4E, LARGE2, DHRS13, FAM53A, VGLL3, UGT1A1, C4orf33, COX8A, PACC1, INTS5, LRP3, H2AZ1, SPRR2D, CBX4, CA12, UBA52, CCDC125, TREM2, RAN, MRPS18A, LSM7, PDLIM4, ST3GAL3, COL16A1, SNU13, POLRMT, CDC25C, HMGCR, MAPKAPK3, ARID5A, NNMT, F2R, ZGRF1, EIF3G, MXD3, RHOD, MRPS33, METAP2, IPO11, GCAT, PACSIN3, MREG, TPRN, SCO2, LPAR3, ADAMTS9, PDAP1, RXRB, OSCP1, FDXR, COL4A1, NAXE, PAMR1, MTIF2, COPS3, NOL11, KRT6A, FNTA, ZNF300, TTC19, HOMER3, WDR18, NTHL1, TIFA, POLR1H, XPO5, MRPL41, SAMD1, TRIB1, MAN2A1, SLC27A6, RAVER2, ZNF331, PCDH10, CKMT1A, ANKRD65, CENPW, MRPS23, THUMPD2, FARS2, EIF2B3, QRSL1, SOCS7, FANCE, MRPL45, NHSL1, ARMC6, DCAF13, TXLNG, NOB1, TMEM256, SFN, GCDH, RPL31, SPRY4, SLC3A2, NDUFA13, RPL19, WDR3, STEAP3, EBNA1BP2, RBM15, ITGB3BP, PIGL, SH3TC1, HDDC2, PRSS8, RAP1GAP2, FAM174C, UBXN6, SPRR2A, ZMYND19, ATRIP, OSER1, SEC24B, ACY1, SPRR3, PDCD4, CPLX1, KLHDC8B, MFSD6, HOGA1, PAPSS1, BTF3L4, PYM1, THAP6, AKR1A1, MRPL32, C10orf95, RASL11B, RAP1GDS1, RCBTB2, NUP43, METAP1, HDAC3, SHMT1, C12orf60, ATF3, MTUS1, TIMM13, TRAP1, SLC25A11, CHAC1, PIK3R1, SWI5, USP9Y, NDUFB9, ABCG1, LRFN4, GPSM2, PSPH, GLI1, PTMA, MISP, EEF2, CDK5R1, SLITRK5, NDUFAF8, S1PR5, TIPE1, GRPEL1, RRP9, CD320, SPRR2E, RPS4Y1, CNNM3, TOMM6, SRGAP3, RRM2, TLE1, RSL1D1, CHCHD6, TRMT112, GADD45B, MRPL55, FARSB, FOXO3, POP1, SSBP4, ACAT1, PLAGL1, SLC9B2, GPR87, MBD3, KLHL29, S100A16, NUCLEOLIN, GAL, FEM1A, PRR7, RNF167, PRMT3, RBBP4, TBC1D7, KGD4, SYTL3, CNTN1, OGFRL1, HYAL2, NEIL2, NUDT12, RPS18, CDC20, GOT2, TP73, MRPS9, TBCD, MRPS34, CHAC2, SLC38A4, SDR16C5, TET2, THOC6, FBXO36, SFXN2, SLC29A1, CYB5R1, PSAT1, ZSCAN12, RASSF9, ZMAT5, RPS8, APC2, EMC6, TTYH2, PHF7, MECR, MCOLN2, SLC7A11, PCED1B, TBC1D30, GART, MACIR, C19orf44, HMOX2, RABEP1, KNSTRN, FGFR3, TOM1L2, ISG20L2, ILF2, STEAP1, SMIM19, TROAP, SBSN, MBP, MFN2, C1orf74, YARS1, ZNHIT2, TXNDC5, RPL29, CEBPA, KLK5, MRPS25, GSTCD, DYRK3, NPM1, CCND2, KXD1, RAB4A, PITX2, UQCRB, MRS2, NDUFS5, POLR1B, SLC25A15, CCDC71, EIF4E, NRARP, APTX, COPS9, MEA1, KLF16, UBE3D, MAP3K7CL, PNPLA6, ANAPC15, GTF2H2C, DHPS, MRPL3, ADH5, PTCHD4, KIF20A, RGS10, ISL2, BCL7A, ESRP2, TCF3, PBK, TIMM21, LMNB2, TLL1, TIMM10, ZBTB24, CDC26, RBM8A, ZNF695, MAP7, MEIS1, DHTKD1, SUPT3H, TRMT10A, UQCRQ, DDX31, OLFM4, CNOT6L, TMEM267, HSF2, ZBED3, PTTG1, PCYOX1L, SLC38A1, NPR3, TMEM183A
Column: 41598_2017_19010_MOESM6_ESM.xlsx-Coding-Unnamed_26
Caption: the DEGs for both p-values and q-values into protein coding genes (PCG) (Supplementary Tables **4A**)  Supplementary table 4A

Genes (12): PRMT8, CCDC178, HEPACAM2, NLGN3, CCDC38, PRAP1, CX3CR1, CCDC141, CD3E, ZNF878, ZBBX, SPATA4
Column: 41598_2017_19010_MOESM6_ESM.xlsx-Coding-LN1_x_LN2
Caption: the DEGs for both p-values and q-values into protein coding genes (PCG) (Supplementary Tables **4A**)  Supplementary table 4A

Genes (1027): RFFL, ZBTB17, USP19, PRKAB1, TACO1, PTK2B, TMEM268, MAP2K7, MRFAP1L1, MRFAP1, FUT4, ATXN7L2, SVBP, BAHCC1, CABLES2, NUBP1, GOLM1, EHMT1, U2AF2, ATG3, AARS2, SORBS3, CYB5D1, ANP32A, GOT2, MEF2D, EIF4A3, XRCC6, ELP1, ZNF134, ARHGAP10, FSCN1, EXOC7, TPST2, MRPS34, PRKACA, TRIP4, ZDHHC3, ZNF707, RCC1, NSFL1C, ALG2, USP11, VAMP3, PEX26, RNASEH2C, RAD21, GGCT, PTPRU, NRDC, CTNNA1, SLC16A3, TPRN, ZNF689, CDC42SE1, PHF19, GLCCI1, GUCD1, MAP7D1, MBD5, DGCR2, VPS29, TCF20, ZYG11A, SMU1, CNDP2, SLC35A4, RUSC2, MED16, KIF3C, CCND3, ZNF76, PJA1, TRAPPC12, MYD88, KANK1, SMG5, CEP250, WWTR1, TPD52, CDON, PPP6R1, PAM16, SLC43A3, TJAP1, NUP58, GAREM1, ESF1, TBL3, TMEM117, MAGEA3, FBXO42, DDX27, PDXDC1, MFSD2A, GTPBP4, ZFPL1, IRF2BP1, MCFD2, TTC1, NXN, EPN1, TAX1BP1, ACAA1, RNF10, PMM2, ATG9A, C6orf47, TACC2, PABPC1, EPHB4, TRIM11, CPSF1, AMPD2, BAG2, SURF4, MAGEA6, RTF1, WDR45B, PSMD5, ALDH18A1, PTPN2, EIF1, AFG3L2, C11orf24, HS3ST3B1, KANSL3, LDLRAP1, MGLL, ARMH3, HPS6, RCC2, PPP1R13L, MMUT, RPP38, NUMA1, DENR, GRPEL1, TSLIG3B, SMURF1, TARS3, AURKAIP1, UFC1, DCUN1D5, TBC1D17, SLC27A4, CAPN1, PLA2G15, ACER3, SYTL3, XPO5, CNKSR1, EPS8L2, SLC10A3, POLA2, COPS5, GIT2, NARF, PGP, UBAP2L, SERINC2, UBA1, DCTN5, TATDN2, SNRPB, OXLD1, POMP, ADPRS, TM9SF2, MCU, CTR9, ZMAT2, ZCCHC2, UNC45A, NIBAN2, DAXX, SREBF2, SERPINE2, KRT10, RAB11FIP5, HECTD3, MAGT1, ADD1, TFPT, B3GNT9, ARFGAP1, RYR1, MRPS9, TPX2, BET1L, MGRN1, PPTC7, EXOSC10, HBS1L, TAX1BP3, NRF1, SF3A2, TIMM13, KCNN4, TCHP, FOXP4, TADA2B, ATG101, UBQLN1, IWS1, ZSWIM9, EDC4, CDK5RAP2, MAP3K6, ITPR3, GMPPA, HACL2, MAML1, SPAG9, RBM19, ATP11C, PACS1, PSMG1, CHUK, ANKMY1, DHX32, KCTD2, ZMYND19, SPTBN2, PKP3, SMARCB1, SDHAF2, ZNF280D, EID2, RNF24, SNX13, PRMT6, ALS2, EOLA1, CTDSP1, ARHGAP17, ABHD16B, EI24, RHOF, CAPN7, CLCN7, NDRG1, BRF2, ERBB2, ANKRD11, CAPN2, TIMM23, SLC41A3, TIMM29, ASCC2, PI4K2A, RNF115, NUDT5, XKR8, CAPZA1, TMX4, ACAD9, COG7, UBALD2, LLGL2, SPNS1, ERCC3, AGO3, KDM5C, CFL1, RIC8A, ACOX3, RNH1, TOR1A, MBD2, TTC7A, ZNF655, RARS2, UVSSA, ARL1, CANX, THAP7, SLC66A1, NAPA, TRIM6, PPARD, RAB35, FNBP1, GON4L, CDK9, LPCAT4, SAP30, STX6, HIRA, TUSC1, PRRC2A, SLC35E2B, ATG13, ZNF787, CLINT1, SCAP, CHCHD3, PSMD14, GRPEL2, GRIN2D, ZFAND2A, TIGD5, LPAR2, AHCYL2, NELFA, AGAP3, EMC3, UBE2L3, LRRC8E, FAIM, AKIRIN1, PTDSS2, TRIM47, XBP1, CD63, CSK, ZBTB45, CDC42, EXT1, EEF2, API5, PIP5K1C, CTDP1, TEAD3, ABL1, PET117, APPL2, ERGIC1, SLC30A9, ARAP1, EED, FAM174C, ICMT, WHAMM, OSBP, UQCC6, IDH3A, TMEM141, PDHB, DIABLO, MYNN, MTMR12, TAOK3, LYPD5, UBE2D3, ZFP1, ZNF274, TES, PPP1R15A, SLC35A2, DPP9, OBSL1, DAPK3, LHFPL2, PIP4K2C, ARID5A, RNF20, ARMC7, VPS4B, WDR55, MST1R, CUL1, GPAT4, CCDC91, TBC1D10B, ZNF746, SLC39A7, FOXK2, TMEM222, PDLIM1, ANTXR1, DAB2IP, SMIM7, CYREN, VCF1, MBD3, ALDH9A1, IMPDH1, ARL2BP, ILRUN, PRDX1, UBAP1, YIPF3, RBP1, TULP3, VCL, SLC25A10, STK39, GTF2H1, ELK1, ATXN7L3, BTBD1, TPBG, HAPSTR1, PHTF1, ISYNA1, SNF8, CTBP1, RECQL, DBNL, MED4, STEAP3, B3GALT6, SRPRB, RAF1, DCUN1D2, NARS1, AMFR, ZNF460, TBC1D25, GGA3, TOMM70, ARF3, R3HCC1, PRKD2, OGFOD1, CXXC1, LMNA, SRA1, UBE2N, INSIG2, MLLT10, KAT5, PTAFR, SIK2, FBXW5, CWC22, NAB1, MAU2, SMYD2, PC, RAD23B, FURIN, IPO9, HERPUD2, COQ4, TBC1D15, PCSK7, NCLN, PPP6C, MYO1D, FHIP2B, STRIP1, CERS2, IARS1, IRS1, TP53BP1, FASTKD2, FEM1A, VARS2, BUD13, SEC24B, SLC12A9, SCP2, NUP88, PRKCSH, CCDC24, CEBPB, CNOT10, CLCN3, AHCYL1, TSPAN6, FHIP1A, WDR6, AKT1S1, UBTF, TEFM, MAP2K2, RPL15, WDR13, TIMM44, KDSR, HGS, PSEN2, NLN, TADA2A, R3HCC1L, BTN2A1, ABCC1, B3GNT3, LATS2, PLCB3, ASAP2, CDC42BPG, TMEM198, CTNNBL1, DSTN, FADS1, GNA11, WDR82, EXTL3, PSMA4, KLHL18, IRF2BP2, COL5A1, BICRAL, MTCL2, PRR3, ZHX3, LRRC42, WNT7B, ECHS1, SCAND1, MBD1, AVL9, CYFIP1, PPIL2, C1orf52, MAP2K3, ABCC10, MED12, CAMSAP1, IP6K1, CIZ1, RNF25, CAPN5, FYTTD1, SPSB1, CFAP184, RCL1, PRKCD, VAV2, GOSR1, CDK5RAP1, LNX2, MLLT1, PPP2CB, CCDC8, UAP1, KIF1C, STX18, PEPD, DHX30, UBTD1, CRTC3, TRIM8, PLEKHF1, DNAJC5, DAP, OTUD5, STOM, KRT81, MIS12, TRAK1, RNF40, RDH14, JMJD8, ZNF160, ALS2CL, CYP27B1, MAZ, KLF8, ASB6, RPS6KC1, SPAG5, KIFAP3, HYLS1, DNAJC6, SNRPD1, F12, PITHD1, GSTO2, LRRC45, FZR1, EHMT2, TAF6, ALDH3A1, CTNNAL1, SMYD3, ACTR5, MED29, SMPD2, BCCIP, GRB2, MRPL49, EXOC6, STAT5A, PGM2, TSR2, EIF2AK1, RAB3GAP2, YY1AP1, DDX47, FBXL12, FAF1, MAST2, SNX30, PHC2, DYRK2, ZBTB7B, NUP43, PTGES, ANAPC5, MAPKAPK2, RB1CC1, RAP2C, STAT6, DPAGT1, FICD, CYLD, MTCL1, NET1, U2SURP, MRS2, AP2A1, RRAS, EVA1A, OGFR, GTF3C5, PATL1, SLC44A2, WTIP, HMGXB3, ABCB8, EXOC1, CCNY, CCT3, ANP32B, MRC2, WDR1, ADAM9, ORMDL2, TACC3, CLPTM1L, DCLRE1A, SLC35B1, MKRN2, IDH3G, EIF2AK4, PRKCE, SNX11, CLCF1, PSMB6, HDGFL3, ADGRG6, UPF1, NFKBIB, PMF1, MRPL38, SLC7A1, DAZAP1, TUBB4B, PRPF18, TNFRSF21, CSNK2A2, ALAS1, FBXO7, CCT5, RALBP1, KDM1B, CD320, ANGEL2, WASF1, PIGG, KCMF1, PAGR1, MGAT5B, HOXC13, DCAF10, DOLK, NAIF1, PIGO, ZC3H11A, GPS1, TINAGL1, IRX2, YWHAH, GLTP, HDGFL2, HDAC4, WNT7A, ZSCAN22, CHMP4B, ALKBH4, HAT1, ZBTB7A, ARFGEF2, NANS, ALG9, COMMD8, PRXL2C, GLA, WDTC1, PDE8A, NUP62, RAB1B, TMEM214, NRBP1, PGRMC2, CTDSPL, SFSWAP, STIM1, SEC13, PRSS23, ATP6V1C1, CAPZA2, ESS2, SUMO3, SYVN1, ITCH, GPR161, EPB41L5, MADD, IFT122, AKT2, MBOAT7, CTSL, AP2B1, BRD2, UNC13B, MROH6, DPH1, MAP2K1, JPH2, DHX16, DCAF7, DGAT1, GALNT14, RXRA, PITPNM2, DDX19A, TFG, TSSC4, SKIC8, SLC25A5, DHX34, XPO6, RPS19BP1, ARNT, SLC25A38, ANXA3, HOXB7, WDR26, IARS2, CRTC2, COG1, H3-3B, ANXA11, TTC27, GPRIN1, BTBD9, SPAG7, ATP1A1, HERPUD1, ANKH, KIAA1958, CES2, SARNP, CNN3, KCTD12, COQ7, YAP1, TMBIM6, PLXNA1, AFG1L, VPS37C, VPS26A, ARHGEF10, MAP7D3, USP10, ELFN2, NOA1, RBM6, SCAF11, DCTN6, GSK3A, PDE5A, MAP3K11, HDAC1, PATZ1, BCL2L1, MAT2B, TEF, CNNM3, SNAP47, S1PR3, FAM193A, FAM131A, SOX13, MCAM, SMOX, SGSH, PIAS1, LIMK1, FAAP100, C11orf58, MMS19, HM13, RUNDC1, RNF113A, FLCN, PTTG1IP, CDKN2C, PSMC3, NFYC, TOP3A, MVD, FADD, PXN, NACA, UBE2K, CRKL, CHMP6, SPRYD7, SH3GL1, GNA12, DERL1, RRP1, RIC1, HSF1, MCAT, SLC30A6, E4F1, COPS4, CNOT3, ARAF, JHY, TFDP1, LSM14A, PLEKHM2, DENND1B, FARSA, SOX7, NHLRC1, TXNDC11, WDR46, PANK3, PAF1, SCARA3, GORASP1, DMWD, RING1, TSKU, PIP4P2, NCBP3, NOTCH1, LRRC47, SCAF1, CASP3, TAF1B, RFK, USP54, ZNF34, CARD10, PAFAH1B1, USF2, ITGA5, DDI2, CCDC9B, NAA60, RNF187, FLI1, PPFIA1, TRUB2, ZNF646, ZFYVE9, ARFGEF1, FASTK, FAM120AOS, RTCB, ADO, HNRNPUL2, SCRIB, ARHGEF1, RANBP3, FANCC, HDAC2, BRD10, SENP2, HACD2, KRI1, ARIH1, ADORA2B, GHITM, PUF60, TBC1D23, ELL3, RBSN, SUGT1, ALDH16A1, NCKIPSD, MRPS24, PLBD2, SNX21, PDXK, PCYT1A, KDM5A, ZKSCAN5, TREX1, SLC25A25, FANCI, CRK, SREBF1, IKBIP, WFS1, THUMPD3, AFTPH, PPP1R8, MMAB, PDCL, CYB561, SMIM12, CRAMP1, RBM22, MCRS1, ATXN2L, CTPS1, NEK4, RAE1, VAPA, KLF16, SMAD2, SMARCA2, ERAL1, NECAP2, IDH3B, GPD1L, MYO19, POLR2L, NOLC1, USP3, COPB1, EIF2AK3, TBCD, COPB2, DGKD, CYBC1, CNP, SMIM29, SMAP1, ERMAP, IL32, TRPC4AP, PHLDB1, ELP3, NSD3, SLC38A5, NFE2L2, ZNF41, KCNK1, TFE3, SRSF9, MIGA2, ZNF517, PSMD4, EIF4E2, DEK, FH, ZNF263, DLGAP4, ARHGEF7, ZC3H12A, TAP2, PPP1R11, ADIPOR2, CDC50A, OTUD4, LETM2, UCK1, ZSWIM8, SKI, DNAJB6, RHOA, YTHDC1, PHKG2, UQCRB, RPS6KA1, MRPL27, ZFAND3, COG8, ARHGEF18, NDFIP2, PROSER2, EPS8, CAP1, UBE2Q1, SNX7, PDLIM7, PSMB10, CYTH3, DSN1, COL6A2, IMMT, DNAJC14, COG4, STYK1, ITPRID2, RTL6, COQ3, BRAT1, TMEM120B, E2F1, TRIM32, AAAS, PFKP, MICU2, SRF, MLH1, TBC1D2, PPP2CA, LDAH, SLC37A2, PNPLA6, ZNF581, ATP5F1A, AAGAB, PSMD3, RAC1, NDST1, MPC1, TGIF2, ZNF500, AIFM1, GET4, TMEM245, TMED2, MOB1A, USP18, SLMAP, ANXA7, SLC46A1, LENG9, SRP68, NXT1, DYNC2I2, EFEMP1, ZC3H3
Column: 41598_2017_19010_MOESM6_ESM.xlsx-Coding-Unnamed_32
Caption: the DEGs for both p-values and q-values into protein coding genes (PCG) (Supplementary Tables **4A**)  Supplementary table 4A

Genes (1168): SF3A1, RBM10, CD2AP, ZZZ3, CCNJL, CDV3, E2F3, FOXE1, ENAH, RAD18, AATF, TANC1, USP36, ATXN1, TMED7, ELF1, SETD2, SRPK2, MCM7, CCNC, FTO, AEN, SCAMP4, TULP4, MCM2, FEN1, INPP5A, WWP2, TNS4, PLRG1, ZSCAN5A, YME1L1, NAF1, LRRC59, ABRAXAS2, RAVER1, POLA1, SF3B2, SAYSD1, ALG1, NALCN, ATF1, COX11, BMS1, GNG5B, STIM2, UTP20, ZC3H13, PRRC1, PPP2R1B, CSDE1, DNAJC13, PLIN3, TRA2A, ARHGAP1, PCBP2, PRKAR2A, ZNF653, DDX5, NUP153, ATF7, METTL1, UBE2O, NBN, DLD, MTPAP, BMPR1A, CYRIA, ROBO1, PRICKLE1, ZNF395, ORC5, CFAP45, SP1, DIRAS3, AGL, TMEM192, FHOD3, PPP3CA, MAPRE2, SMARCAD1, AKAP8, GABPA, UBP1, FBRS, DUSP4, MNT, RCC1L, TRIM33, NUP155, SPRTN, BTBD3, NOL12, CSNK2B, PTGIS, NRG2, CEMIP2, ERC1, GLYCTK, KBTBD4, RFC1, AAR2, GABRG3, NAA25, CPNE3, EZR, TOMM40, PTP4A1, BMAL1, ZNF354C, CHRNA5, ZNF213, PHLPP1, TRIM35, DDX51, PSMD6, DNAJC21, DOP1A, MFAP4, RBM15B, PTPN11, SAGE1, CLOCK, EFNA5, UBAP2, UBIAD1, SAFB2, HR, KLHL26, SRRM1, RABEP2, TOE1, NABP2, NECAP1, TMEM33, LILRB4, IDH1, GSE1, NR3C1, SMG7, FASTKD3, COIL, ADAT1, SYT14, FAM91A1, UBE3C, ATP10D, GORASP2, ELL2, NUDT19, TFAM, PHC1, MRM2, SLC51A, PRRG4, PARL, SEC61A1, DIP2B, MXD1, SF3B3, PCNT, DNLZ, ANXA5, GATA6, MPHOSPH10, PIK3C2B, POLR2B, ZNF644, LDLR, MSL2, PCNA, TAF3, SPRED2, FAM120A, DCTN1, STXBP4, DNAJA2, CDC5L, SETD1A, MCUR1, SAFB, ANKRD13A, GSK3B, PPM1G, DTX4, IDI1, SLC2A1, SLC25A13, ITPRIPL2, GMEB2, SIRT1, E2F6, HK2, KIAA0825, MACF1, TMEM37, MRPL1, DENND6A, GAPDH, PTBP3, MED1, WDR43, ZNF559, PPP4R1, NFKB1, ZNF283, UBC, PLAA, DDX20, BORA, LCLAT1, MMADHC, VPS53, CGN, ABCD3, SLC25A44, ZMPSTE24, ZNF622, GTPBP8, HNRNPK, STARD4, EXOC3, ATP6V1A, HNRNPA2B1, NOL7, ARL5A, TEX261, ANKFY1, DNM3, FKBP15, PPP1CB, ZC3H15, PSMB2, ZC3HAV1, ORC1, MARK2, SFPQ, RANBP2, SLC35E1, MALL, NUP188, THUMPD1, AJAP1, R3HDM1, LRRC70, DPH2, CEP104, DPYSL2, PAFAH1B2, GSPT1, BNC1, SLCO3A1, EFTUD2, ABCF1, UBE3A, KRABD3, FOCAD, APOL2, POLE, MTERF1, FLII, DMAP1, SLC9A1, LGALS13, INTS6, DARS1, HMGA1, MCMBP, PYROXD1, SBNO1, FOXJ3, EPC1, PHETA1, RNFT1, INO80, TMEM184A, NOP58, GAPVD1, KLHL21, PIP5K1A, SEC24A, POLR2A, GPATCH2, SERTAD4, SOHLH2, ITGB8, EP400, RASEF, GINS3, CLPB, PER2, MALT1, SPAG1, ANAPC2, SLC7A6, DHCR7, KIF20B, TSN, ZNF613, DOCK7, RPS11, HSPA14, FAM171B, ZNF398, CORO6, UTP3, KPNA6, MDM2, H3-5, ARK2N, BLTP3A, SEZ6L, RYBP, THAP1, FANCD2, AMMECR1L, SLC25A32, CHEK1, SRP72, EIF3A, CDC14A, MTR, S100A1, GZF1, SPTAN1, ALKBH8, IL17RB, TEX10, SGMS1, RRP15, NUP50, DNAJC17, POLR3B, SMARCD1, MYBL2, PTPN1, SLCO1B3, KIF2A, PES1, C1orf226, NSUN2, NUP214, TENT4B, ASH2L, NACC1, SDK1, RP9, EMILIN2, GRSF1, SMC2, TCEA1, PEX13, ABCC4, SF1, GTF3C1, RPP14, TAF5L, ZNF782, DHX37, PRP4K, LYSMD4, SETD7, PHF14, PDHX, DNAJC25, USP22, RREB1, TRIM39, ARFGEF3, CYP27C1, SLC71A1, HNRNPF, LRRC1, DHX15, USP24, PPRC1, G3BP1, LRRC58, SUPT6H, CCDC6, GATAD2B, CHD4, UBE4B, CCDC47, BICD1, DDX54, DPP3, CTC1, SUOX, MAGEB2, TSPYL1, BSPRY, SLC30A1, NT5C3A, IREB2, POLR3C, AP3D1, KIAA1549, NCOA6, ELOA, EGFR, ZNF451, ACTL10, DIPK2A, PDE12, SMCR8, CEBPZ, TBC1D9B, CACUL1, STARD7, ACBD5, SUGP1, TXLNA, WDR73, RBM27, PSMA2, SPECC1, ZBTB35, VPS33A, GID8, SLC25A46, CENPL, UCN2, DDX23, HSD17B7, CCDC174, VDAC2, HEATR3, NR2F1, FAM217B, SNRNP35, POLR1G, GAS2L3, RABIF, MEF2C, EPB41L2, MSMP, PCDH1, THADA, SLC12A2, MTRR, PCDHGA9, ADI1, C6orf62, ZDHHC23, UNG, PPP1R10, DNM2, EIF3CL, ESPL1, UTRN, WBP11, TAF2, OSGIN2, USP34, DDX42, CARNMT1, PIGA, SMTNL1, GMPPB, MYO9B, CUL3, PWP2, CMPK2, AFG2A, HOXB2, CS, TYW1, HDLBP, NFIB, LRP6, UBE4A, DCLRE1B, TRPV6, ASTE1, MCM3AP, NIPA2, ARHGDIA, CASC3, CDKAL1, USP6NL, ALPG, IPO5, GPR157, KANSL1, KTI12, PPP1CC, DAG1, FBXW7, DLX3, MIDN, RPTOR, MRPL20, OGDH, MDC1, POLR1F, ATP6V0D1, CYSRT1, LUC7L2, GINS1, SMG8, DNTTIP2, FER, NPRL3, DDX6, CARMIL1, RASSF3, KRR1, CREG2, ARAP3, NEURL1, TASOR2, NUDT15, MROH2B, PSMG2, ELAVL1, CLEC2B, SRRT, TUBA4A, MIMS1, WDR37, ALPI, ZNF148, MUL1, MTOR, CD101, RTN3, PCDHGA7, KPNA3, FAM168B, EIF3B, SMPD4, TLR6, ATOSA, IPPK, MORN2, SMDT1, RAB8A, GPI, TGFBR3, CSE1L, BAG6, NHLRC4, ALCAM, WDR81, HTR7, CEP350, HEXIM1, DDX56, TIMELESS, ZNF836, NOL10, TFB2M, HMGB1, HSP90AB1, SEH1L, CHP1, NR1D2, SPPL3, FRRS1, PHLDB2, LRRC8D, RNFT2, ZNF670, NDUFS1, CTNND1, ZNG1E, ECD, OXSR1, AFF4, PDS5A, EEA1, SART1, THOC1, MTMR2, ZNF384, HSD17B12, SKIC2, NUP54, IBA57, YTHDF2, USP32, MUC1, KIF3A, MTMR10, CNOT2, SLC20A1, CSTF1, COG2, GPATCH8, ABHD13, MINDY4, NCAPH2, SMARCC1, DHX36, EXO5, TBC1D4, EIF4G1, FOXP1, PI4KB, DLG5, DCPH1, TARS1, EZH2, PLXNA2, ABHD3, AHCTF1, PTER, SYPL1, SYT12, CD70, NSMAF, UPF2, ZCCHC14, LPAR5, TGS1, INTS1, NAA50, SRSF3, MYO18A, CCAR1, RFC5, ASCC3, ANP32E, ADAT3, COBLL1, RIPK4, DKC1, FSAF1, RFC2, ZFHX3, AGPS, NT5DC3, USP14, NAT10, APBB2, HS2ST1, MCPH1, YIPF5, DRG1, ENO1, DPYD, NBPF9, CHST3, INPP5B, ABCF2, UAP1L1, DTL, DUSP5, ZSCAN5B, SYS1, NCOA5, LTV1, USP5, RBMXL1, ARHGAP32, LEO1, FBXL14, SND1, PCDHGB4, SH2D4A, TRMO, GTF2F1, CPSF6, POGK, RP1L1, XRN2, CYP51A1, DNAAF5, CYBB, APOBEC3G, SART3, PNO1, GMIP, CLP1, WDPCP, SMNDC1, SNRNP200, AMBRA1, USP15, MTFR2, PLK4, ARPP19, DNAJC9, MRTO4, OASL, GOLGA4, OSBPL2, ELAC1, POLR2M, PPP1R15B, FBXO30, GPX3, ADRM1, GNAI3, TBCE, DIAPH1, PTPRK, ZZEF1, BCAR3, NDRG3, TCERG1, ZNF829, GLS, ANKRD26, DDB1, LMTK2, ZSCAN25, BCLAF1, SSR1, ZNF551, CELF1, ACAT2, JAGN1, PJA2, RFWD3, KCTD5, MTDH, TMEM201, TBC1D24, DUSP11, TELO2, SKA2, GLI3, ZNF335, KLF5, SLC38A10, ZNF668, SMARCA5, EXOSC6, RHOBTB2, CDC25A, RBMS1, RPF2, MFAP3L, GAK, GDE1, TIMCC, PTBP1, MCM4, BCL7B, RDH13, ZBED4, TOP1, SLC35F2, CACYBP, DNMT1, REPIN1, DIO1, UBR3, MTA2, YTHDF1, AZI2, AGAP1, TNPO1, LBR, TSLIG3A, THRAP3, CDK14, ARL4A, EPPK1, FRMD8, LMO1, ZNF414, RRS1, ALKBH5, MAP2K3, PGD, TSNAX, KAT7, ZNF106, PYCR3, ATMIN, PATJ, SEPHS2, TSPAN12, CILK1, KCTD8, FAM204A, SYAP1, DDX21, KLF17, SEPHS1, DDX18, RBM4, NCDN, CDK12, TTC39C, HECA, SUV39H2, SBDS, NQO1, SIK3, GGA2, AMOTL1, SNRK, PTDSS1, PCM1, TP53RK, HNRNPD, TNFRSF18, UBOX5, TP53I3, ZNF503, PSPC1, HNRNPR, CDH1, MED10, ACOX1, SLTM, KIF3B, TXNL1, INPP5K, ARFIP2, MAPK9, DNAJC11, NFATC3, SHROOM2, GRWD1, NIFK, PRPF6, PARP1, BRD4, NSRP1, MATR3, UCHL5, APPL1, LDHA, EIF3I, ARHGEF5, CDCA2, NAA35, DLAT, MAT2A, PFKFB2, COX18, HAUS3, GSR, INTS7, INCENP, RBM5, ZNF675, HNRNPA1L2, BLTP2, MATN4, AKAP13, AP4E1, PRCC, VPS51, GTF3C4, UBE2J1, ZNF639, NIP7, CAMK2N1, HTT, CEP20, RLIG1, SOCS6, DDX60, TUBGCP2, EIF5B, ZNF597, TIMM8A, PIGW, ZBTB2, LRBA, MFSD8, KIF11, WWC1, ANKRD17, ABCB10, ZNF736, PLAGL2, STAG1, SF3A3, LGR4, OVCA2, GBP7, ELL, ZNF296, TIGD7, IRX3, POLR2C, SIAH1, PSCA, CNOT7, WDR33, PHEX, RANBP9, TRAF1, TMEM185B, DHFR, UBN1, MEPCE, PUM1, AHDC1, RMP64, DHX38, SACK1H, DHX8, ING3, INTS15, C1orf116, PDPR, TFIP11, CDKN2AIP, SCYL3, PHKB, TUBGCP5, ZNF530, AUTS2, ATP6V0A2, SLAIN2, NAA15, KHDC1L, FDFT1, CCDC59, ZFYVE16, NIPBL, GTF2I, ME1, NCOA7, ASNSD1, PWP1, DYNC1LI1, DSE, RPL27A, USP16, MCM3, BEND3, ADGRF4, DHCR24, NCOR1, COPS2, PAXIP1, ARID1B, ZW10, HSP90AA1, RCHY1, ELAVL2, PRKRIP1, SYNCRIP, ZNF462, CCT6A, KLF3, STAT3, KIF13B, PRDM4, PTS, DOK3, EIF2B1, HIVEP1, BRAP, MLXIP, ADAP1, DHX57, COMMD9, CTDSPL2, ATE1, DUSP14, XRCC5, PKM, POLR3H, IKZF5, NDC1, URB2, ZNF527, RRN3, ZNF408, FBXL18, MOB3B, OR2W3, POLR1A, ZNF35, STAU1, HMGB3, GASK1B, C4orf46, S100A3, HNRNPM, PYGB, STC2, AQP3, ZNF654, AK9, DNM1L, BAZ1B, UPF3A, PTPRG, ZNG1A, HEATR1, CNN2, ELF2, CENPU, MAP3K1, MOB3A, IRX5, NUDT21, NUDC, USP44, MAPK1, USP7, PTEN, ALYREF, CNOT9, LARP4B, EIF4H, TMEM135, SLC35E3, CHAMP1, BROX, VWA8, AP5S1, EIF1AD, CENPM, TFCP2, DDX46, OSBPL11, KLK10, SOX9, ZNF16, EIF2S3, ZFAT, GDI2, SLC31A1, CAB39, DDX39A, ARID1A, PSMD12, IQCE, PNMT, RAMAC, AZIN1, TRMT6, PRICKLE2, RPRD2, RUBCN, LSS, FASTKD5, NCOA4, AHR, IDE, LBH, CHCHD2, CNOT1, PPP1CA, TRIM26, KLHL42, ZNF142, REPS1, POLE3, CLSTN2, PSMC5, CYP1B1, PSME3, DBR1, ADNP, TIRAP, GALNT10, SLC18A2, EFR3A, BPNT1, SLK, ADAM33, UBA5, SURF6, MGA, DDX17, GCN1, PAICS, FAM107B, SLC4A2, PHACTR2, CAPN15, DDX1, KIF13A, POM121C, AP3B1, BAG4, ZMYM5, TIGAR, CDT1, MOCS3, UTP25, SLC31A2, KAT6A, AVEN, NKIRAS1, ANKRD40, RBMS2, ATPSCKMT, POM121, HK1, ZNF124, HROB, KCTD9, CCT2, ERI1, PLEKHA2, KDM3B, FNIP1, PCGF5, RCOR3, HNRNPAB, IDI2, NXPE2, DUSP12, USP38, PCDHGC3, YAE1, HNRNPH1, VPS37B, ARHGEF28, PABPC4, MAP6D1, GTF3C2, GMEB1, HIVEP2, TRPV3, YES1, CDK2AP1, PDLIM2, TPMT, MNS1, MYH10, KPNA1, EMILIN1, GPR39, ZSWIM1, TNPO3, LGALS4, ECPAS, GIGYF2, IFFO2, LRRFIP1, NOL6, CTCF, RAI1, BICD2, NXF1, TIMM17A, ASB8, IRF1, CNOT12, LINS1, CREBBP, TMEM87A, TJP2, NUP205, TRA2B, AEBP2, MINDY1, MCM9, INPP5D, SLC38A12, CPSF7, SQLE, GOLPH3, SPAST, IKZF4, SSX1, NCK2, RIN2, ANAPC1, SLC67A2, ZC3H7A, FOXM1, RBAK
Column: 41598_2017_19010_MOESM6_ESM.xlsx-Coding-Unnamed_38
Caption: the DEGs for both p-values and q-values into protein coding genes (PCG) (Supplementary Tables **4A**)  Supplementary table 4A

Paper: PMC5792437 (part 26 of 66)
